Source: Rummagene, which extracts columns of genes from supplementary tables. Genes are given as human symbols even where the study used another organism, and not in the table's order.

Genes (5): CD19 CD22 CD33 CD7 TNFRSF17
Column: fonc-11-720501.nxml--Target
Caption: trials have been conducted to test the efficacies of CAR-NK cells for B-cell malignancies (**Table 1**)  Clinical trials of CAR-NK cells in hematological malignanciesCD19CD22CD19/CD22CD7CD33NKG2D LigandsBCMA

Paper: PMC8377427
